Paper: PMC5587710
Source: Rummagene, which extracts columns of genes from supplementary tables. Genes are given as human symbols even where the study used another organism, and not in the table's order.

Column: 41467_2017_493_MOESM5_ESM.xlsx-CCP_MAF_TS6-Unnamed_3
Caption: In total, our exome sequencing analyses uncovered 2**4**  Supplementary Data 4
Genes (272): DPYD, COL1A1, NLRP1, ADGRB3, PTPRD, TSC2, TAL1, BCL11A, SETD2, ETV4, CDKN2A, MAML2, PIK3C2B, GATA2, MLH1, NOTCH2, FOXP4, KAT6A, KEAP1, ALK, EGFR, BAP1, LTF, DNMT3A, MAP2K2, ETV1, NUP98, PAX7, ABL1, PAX3, CREBBP, NSD1, MTOR, SMO, TSHR, KMT2C, ROS1, TNK2, JAK2, NOTCH4, CD79A, AURKB, ERBB3, PKHD1, FOXP1, PBRM1, FLCN, ASXL1, CIC, CDK6, ARID1A, XPA, CHEK2, MSH6, SOCS1, PDE4DIP, ATR, EXT2, PDGFRB, LAMP1, ERBB4, ITGB3, WAS, PTPRT, NF2, MBD1, MSH2, ERCC1, EPHB1, ABL2, CILK1, LPP, MET, TET2, EPHA3, BTK, RPS6KA2, HNF1A, PHOX2B, ARID2, TP53, CDKN2C, AFF1, PTEN, NCOA2, TSC1, NF1, AKAP9, DAXX, PDGFRA, ERBB2, BCR, NUP214, NUMA1, KMT2A, NIN, PLEKHG5, FGFR1, PMS2, BCL11B, ERCC5, TCF7L1, TET1, FANCC, IKBKB, ZNF521, MAPK8, DST, SYK, RB1, BCL6, NFE2L2, SMAD4, BCL9, CRKL, EP400, ATM, AKT2, APC, FAS, RUNX1T1, NFKB2, MDM4, STK36, RAD50, NTRK1, PER1, EPHA7, MITF, WRN, NPM1, BMPR1A, MRE11, FBXW7, NKX2-1, XPC, VHL, PAK3, PLCG1, AFF3, NCOA1, BCL3, NSD2, RRM1, UBR5, STK11, NFKB1, MYH11, PDGFB, FN1, PIK3CG, SMARCA4, CBL, MN1, GNA11, IL6ST, ATRX, MAPK1, HSP90AB1, BIRC3, PIK3CA, BRD3, PTCH1, PRDM1, HCAR1, MAP3K7, TAF1L, BRAF, SAMD9, MARK1, DCC, GDNF, ESR1, SOX2, GNAS, PPARG, MCL1, IRF4, PIK3R2, PRKDC, CDH2, BRIP1, IGF1R, BCL2, TIMP3, HSP90AA1, RARA, TAF1, CSMD3, TRIM33, SDHA, SSX1, BCL10, CARD11, LRP1B, PIK3CD, PAX8, MYH9, FLT3, PARP1, DDR2, ADAMTS20, RNF213, HLF, EPHB4, CCNE1, MTR, ITGB2, NOTCH1, SF3B1, KDM5C, PTGS2, TRIM24, MAGI1, IGF2, FANCD2, JAK1, FLI1, KDR, FOXO3, EP300, TCF7L2, CDH20, IRS2, USP9X, SYNE1, ITGA9, FANCA, TCF3, RAF1, THBS1, G6PD, AXL, TLR4, ADGRL3, BLNK, TOP1, PGAP3, AR, IDH2, ADGRA2, FGFR3, TRRAP, ARNT, MEN1, EXT1, CRTC1, CDH11, HOOK3, MLLT10, HIF1A, FLT1, TPR, HRAS, TBX22, FZR1, KAT6B, CDK12, KDM6A, ERCC2, TRIP11, FLT4, MPL, TGFBR2, ERCC4, POU5F1, CSF1R, PSIP1, DICER1, NTRK3, KNL1, XPO1

Column: 41467_2017_493_MOESM7_ESM.xlsx-del_CGU-Unnamed_8
Caption: samples (OSCC-TCGA) from the Head-Neck Squamous Cell Carcinoma (HNSC) project of TCGA (HNSC-TCGA) and 10**6**  Supplementary Data 6
Genes (35): PTGR3, RBFA, HSBP1L1, ZNF236, CNDP1, GALR1, C18orf63, RTTN, NETO1, DOK6, TMX3, DSEL, MBP, FBXO15, CD226, CNDP2, SOCS6, ATP9B, SLC66A2, SMIM21, DIPK1C, TXNL4A, CBLN2, ADNP2, PARD6G, KCNG2, NFATC1, TSHZ1, SALL3, CCDC102B, CTDP1, CYB5A, TIMM21, ZNF407, ZNF516

Column: 41467_2017_493_MOESM6_ESM.xlsx-amp_CGU-Unnamed_2
Caption: In total, our exome sequencing analyses uncovered 24,0**5**  Supplementary Data 5
Genes (11): PPFIA1, FGF3, CTTN, FGF19, CCND1, ANO1, SHANK2, LTO1, FADD, FGF4, MYEOV

Column: 41467_2017_493_MOESM6_ESM.xlsx-amp_CGU-Unnamed_3
Caption: In total, our exome sequencing analyses uncovered 24,0**5**  Supplementary Data 5
Genes (7): DMRT2, RFX3, KCNV2, SMARCA2, DMRT3, PUM3, VLDLR

Column: 41467_2017_493_MOESM6_ESM.xlsx-amp_CGU-Unnamed_5
Caption: In total, our exome sequencing analyses uncovered 24,0**5**  Supplementary Data 5
Genes (9): PLEKHA2, HTRA4, NSD3, TACC1, ADAM32, TM2D2, ADAM9, FGFR1, LETM2
